Paper: PMC8230792
Source: Rummagene, which extracts columns of genes from supplementary tables. Genes are given as human symbols even where the study used another organism, and not in the table's order.

Column: ijms-22-06292.nxml--Antigen
Caption: incubated overnight at 4 °C with the primary antibodies to the proteins of interest (**Table 2**)  Antibodies used for protein expression by Western blottingACCACOX1γ-adaptinaCPT1aFASSCD1DaglαDaglβCB1CB2NAPEPLDFAAHGFAPVIMENTINESBREP1SBREP2IBA1MGLL
Genes (10): CNR2 FAS MGLL AIF1 SCD GFAP CNR1 FAAH NAPEPLD ACOX1
